Paper: PMC12662677
Gene lists read by software from the paper's tables and supplementary files (Rummagene). Names were converted to human gene symbols, whatever the organism studied; row order is not kept.

Column: GR2025-4503515.nxml-Table_1-Reported_trait
Genes (17): ADCY9 CCBE1 CDKN2C CELF2 GLIS3 HES1 HS3ST3B1 ITPK1 OSR1 PM20D1 PPP2R1B PTEN SLK SOX9 TRMO UTP18 VEGFA

Column: GR2025-4503515.nxml-Table_2-Reported_trait
Genes (17): ABO ANP32B ATP8B3 BNC2 BOK EGFL7 GOLPH3L LPCAT2 PATJ PDE4B PDE7A PPARGC1A SDK1 SORCS1 SULF1 TRMO UGT1A6

Column: 4503515.f1.docx-0-Genes
Genes (36): ABO ADCY9 ANP32B ARHGEF3 ATP8B3 BNC2 BOK CAPZB CCBE1 CDKN2C CELF2 EGFL7 GLIS3 GOLPH3L HES1 HS3ST3B1 ITPK1 LPCAT2 NLRP12 OSR1 PATJ PDE4B PDE7A PM20D1 PPARGC1A PPP2R1B PTEN SDK1 SLK SORCS1 SOX9 SULF1 TRMO UGT1A6 UTP18 VEGFA

Column: 4503515.f1.docx-2-Genes
Genes (19): ABO ANP32B ARHGEF3 ATP8B3 BNC2 BOK CDKN2C EGFL7 GOLPH3L LPCAT2 PATJ PDE4B PDE7A PPARGC1A SDK1 SORCS1 SULF1 TRMO UGT1A6
